Source: Rummagene, which extracts columns of genes from supplementary tables. Genes are given as human symbols even where the study used another organism, and not in the table's order.

Genes (32): SOD1 PNPLA6 TARDBP DCTN1 FUS FIG4 VAPB CHCHD10 SPG11 SQSTM1 TBK1 SS18L1 ERBB4 ALS2 NEFH PFN1 EWSR1 UBQLN2 TAF15 ANG SIGMAR1 NEK1 ATXN2 CHMP2B TUBA4A OPTN VCP DAO SETX PRPH MATR3 ELP3
Column: fnins-13-01310.nxml--Gene
Caption: of rare genetic variants associated with ALS in many other genes, as shown in **Table 1**  Genes thought to be causative of ALSTARDBPFUSANGSETXMATR3ATXN2TAF15EWSR1hnRNPa1hnRNPA2B1ELP3C9ORF72ALS2VAPBCHMP2BFIG4UBQLN2SQSTM1SIGMAR1OPTNVCPTBK1DCTN1PFN1SPG11TUBA4ANEFHPRPHNEK1CHCHD10C19ORF12SOD1ERBB4SS18L1PNPLA6PON1-3DAOCHRNA3,4,B4ALS3ALS7ALS6-21ALS-FTD

Paper: PMC6909825
